Paper: PMC10959905
Gene lists read by software from the paper's tables and supplementary files (Rummagene). Names were converted to human gene symbols, whatever the organism studied; row order is not kept.

Column: 12672_2024_944_MOESM2_ESM.docx-0-60_molecular_markers
Genes (6): ACVR1, FBXW7, IDH2, NF1, PPM1D, TSC2

Column: 12672_2024_944_MOESM2_ESM.docx-0-60_molecular_markers_1
Genes (6): ATRX, FGFR1, KIT, NOTCH1, PTEN, YAP1

Column: 12672_2024_944_MOESM2_ESM.docx-0-60_molecular_markers_2
Genes (5): BCOR, FGFR2, KMT5B, NRAS, PTPN11

Column: 12672_2024_944_MOESM2_ESM.docx-0-60_molecular_markers_3
Genes (5): BRAF, FGFR3, KRAS, NTRK2, RB1

Column: 12672_2024_944_MOESM2_ESM.docx-0-60_molecular_markers_4
Genes (5): CDK4, FGFR4, MAP2K1, NTRK3, SMARCA4

Column: 12672_2024_944_MOESM2_ESM.docx-0-60_molecular_markers_5
Genes (5): CDK6, FUBP1, MET, PDGFRA, SMARCB1

Column: 12672_2024_944_MOESM2_ESM.docx-0-60_molecular_markers_6
Genes (5): CDKN2A, H3-3A, MYB, PEG3, TERT

Column: 12672_2024_944_MOESM2_ESM.docx-0-60_molecular_markers_7
Genes (5): CDKN2B, H3C2, MYBL1, PIK3CA, TOP3A

Column: 12672_2024_944_MOESM2_ESM.docx-0-60_molecular_markers_8
Genes (5): CIC, H3C3, MYC, PIK3CB, TP53

Column: 12672_2024_944_MOESM2_ESM.docx-0-60_molecular_markers_9
Genes (5): EGFR, IDH1, MYCN, PIK3R1, TSC1
